Source: Rummagene, which extracts columns of genes from supplementary tables. Genes are given as human symbols even where the study used another organism, and not in the table's order.

Genes (11): ACTB BUB1B CCNB2 CDCA2 CENPE GINS2 HMGB3 MCM10 NCAPH RNASEH2A TPX2
Column: fcell-09-769547.nxml--Gene
Caption: purchased from Sangon Biotech Co., Ltd. (Shanghai, China). The primer sequences are listed in **Table 1**  Primer sequences used for qPCRHMGB3TPX2CCNB2CDCA2MCM10BUB1BNCAPHCENPERNASEH2AGINS2ACTB

Paper: PMC8721485
